Paper: PMC7825633
Source: Rummagene, which extracts columns of genes from supplementary tables. Genes are given as human symbols even where the study used another organism, and not in the table's order.

Column: ijms-22-00510.nxml--Gene
Caption: the following genes: GAPDH, NF-kB, BCL2, IL-1β, IL-4, IL-6, IL-8, CCL2, ALDH1A1, and GSTP (**Table 1**)  Primer sequences for real-time PCR analysisNF-kBBCL2IL-1βIL-4IL-6IL-8CCL2ALDH1A1GSTPGAPDH
Genes (8): GAPDH GSTP1 NFKB1 BCL2 CCL2 IL6 IL4 ALDH1A1
